Source: Rummagene, which extracts columns of genes from supplementary tables. Genes are given as human symbols even where the study used another organism, and not in the table's order.

Genes (53): ARHGEF10, AURKC, CAMK2B, CD300A, CFAP161, CRISP2, CYTH3, DPPA5, DUSP22, EXPH5, FAM180A, FAM234B, FANCD2OS, FGFBP2, FIBIN, FOXK2, GET1, GP9, HCAR1, IDI2, ITGB2, KLK7, LCLAT1, LCP2, LGALS3BP, LTBP3, MORC2, MOV10L1, MTCL3, NOSTRIN, OXGR1, PAX8, PCDHB11, PF4, PHKG1, PLCB2, PLD6, PLVAP, PON1, POU5F1, PRPF31, PRPF8, SH2B2, SLC17A6, SLC25A45, SLC9D1, SLFN12, SPMAP1, TACR3, TMEM244, UCN3, ZFP57, ZIC1
Column: pyab042_suppl_supplementary_tables.xlsx-Supplementary_Table_2-Unnamed_2
Caption: incomplete forensic records, and poor DNA and RNA quality. Sample characteristics are presented in **supplementary Table 1**  Click here for additional data file

Paper: PMC8653872
